Gene lists read by software from the paper's tables and supplementary files (Rummagene). Names were converted to human gene symbols, whatever the organism studied; row order is not kept.

Genes (2443): AAAS AACS AAK1 AAMP AAR2 AATF ABCB7 ABCB8 ABCD2 ABCD3 ABCE1 ABCF1 ABCF2 ABCF3 ABI1 ABI2 ABL1 ABT1 ACAA1 ACACA ACAD8 ACAD9 ACADM ACAP2 ACAT1 ACBD3 ACLY ACOT1 ACOT4 ACOT7 ACOT8 ACOT9 ACOX1 ACSF2 ACSL3 ACSL4 ACTB ACTC1 ACTN1 ACTN4 ACYP1 ADA ADAM9 ADAR ADD1 ADH5 ADK ADNP ADPGK ADRM1 AFAP1 AFF4 AGAP3 AGFG1 AGFG2 AGK AGL AGO1 AGPS AGRN AGTRAP AHCTF1 AHCY AHSA1 AHSG AIDA AIFM1 AIMP1 AIMP2 AIP AKAP8 AKAP9 AKT1 ALCAM ALDH18A1 ALDOA ALDOC ALG1 ALG11 ALG5 ALYREF AMD1 AMFR AMPD2 AMT ANLN ANO10 ANO6 ANXA1 ANXA11 ANXA2 ANXA4 ANXA5 ANXA6 ANXA7 AP1B1 AP1G1 AP1M1 AP1S1 AP1S2 AP2A1 AP2A2 AP2B1 AP2M1 AP2S1 AP3B1 AP3D1 AP3M1 AP3S1 APC APEH APEX1 API5 APMAP APOBEC3H APOE APOL2 AQR ARAF ARCN1 ARF3 ARF4 ARF5 ARF6 ARFGEF1 ARFGEF2 ARL1 ARL2 ARL3 ARL6IP5 ARL8B ARMC1 ARMC6 ARMC8 ARMC9 ARNT ARPC2 ARPC3 ARPC4 ARPC5 ARPIN ARRB2 ASAP1 ASAP2 ASCC1 ASCC3 ASF1A ASH1L ASH2L ASNS ASPG ASPH ASPM ATAD1 ATAD2 ATF1 ATF2 ATG12 ATG2A ATG3 ATG4B ATG5 ATG7 ATG9A ATM ATMIN ATOX1 ATP5F1E ATP5ME ATP5MG ATP5PD ATP5PF ATP5PO ATP6AP2 ATP6V0A1 ATP6V1D ATRX ATXN10 ATXN2 ATXN3 AUP1 AURKA AURKB AXL B3GALT4 BAG2 BAG3 BAG4 BAG5 BAG6 BANF1 BAP1 BASP1 BAX BAZ1A BAZ1B BAZ2B BCAP29 BCAP31 BCAR1 BCAS2 BCAT1 BCAT2 BCCIP BCL10 BDH2 BET1 BICD2 BID BIN1 BIRC6 BLM BLMH BLVRB BMS1 BNIP1 BOLA2 BOP1 BPHL BPNT1 BPNT2 BPTF BRAP BRAT1 BRCC3 BRD2 BRD3 BRD4 BRIP1 BRK1 BROX BSDC1 BTAF1 BTF3 BUB1 BUB1B BUB3 BUD13 BUD31 BZW1 BZW2 C12orf57 C1D C1QBP C6orf58 CAB39 CALD1 CALR CALU CAND1 CANT1 CAP1 CAP2 CAPG CAPZB CARF CARM1 CASC3 CASP2 CASP8 CAV1 CAV2 CAVIN1 CAVIN2 CBL CBR1 CBR3 CBX1 CBX3 CBX5 CBX8 CCAR1 CCAR2 CCDC59 CCDC6 CCDC88A CCDC9 CCN1 CCN2 CCN6 CCNA1 CCNA2 CCNB1 CCNK CCNY CCS CCT6A CCZ1 CD109 CD151 CD2AP CD44 CD46 CD55 CD59 CD63 CD99 CDC16 CDC20 CDC23 CDC27 CDC37 CDC40 CDC42 CDC42BPB CDC42EP1 CDC42EP3 CDC42EP4 CDC5L CDC73 CDCA2 CDIPT CDK1 CDK12 CDK2 CDK4 CDK5 CDK6 CDR2 CDV3 CDYL CEBPB CEBPD CEBPZ CELF1 CEMIP CEMIP2 CENPB CENPE CENPF CENPI CENPK CENPN CENPU CEP55 CEP97 CFDP1 CGAS CHAF1A CHAF1B CHD1 CHD1L CHD2 CHD3 CHD4 CHEK1 CHERP CHID1 CHMP3 CHMP5 CHMP6 CHMP7 CHP1 CHTOP CIAO1 CIC CIP2A CIRBP CISD1 CISD2 CKAP2 CKAP4 CKAP5 CKS1B CLCC1 CLIC1 CLIC4 CLINT1 CLIP1 CLIP4 CLP1 CLPB CLPX CLU CMC1 CMC2 CMC4 CMTR1 CNBP CNDP2 CNN1 CNN2 CNN3 CNOT1 CNOT2 CNOT3 CNOT7 CNOT9 CNPY2 CNPY3 CNPY4 COA3 COA6 COA7 COASY COG1 COG4 COG6 COG7 COIL COMT COPA COPB1 COPB2 COPE COPG1 COPG2 COPS4 COPS5 COPS6 COPS7A COPS8 COPZ1 COPZ2 COQ3 COQ6 COQ8A COQ9 COTL1 COX14 COX20 COX5A COX5B COX6C COX7C CPNE1 CPNE3 CPSF1 CPSF2 CPSF3 CPSF6 CPSF7 CPT1C CPT2 CRIP2 CRIPT CRK CRKL CROCC CRTAP CSDE1 CSE1L CSK CSN2 CSN3 CSNK2B CSPG4 CSRP1 CSRP2 CSTF1 CSTF2 CSTF3 CTBP1 CTBP2 CTCF CTR9 CTSA CUL1 CUL2 CUL3 CUL4B CUL5 CUL7 CUTA CUTC CWC15 CWC22 CWC27 CWF19L1 CYB5A CYB5B CYCS DAB2 DACH2 DAD1 DAPK3 DBNL DBR1 DCAF7 DCAKD DCD DCK DCP1B DCTD DCTN1 DCTN2 DCTN3 DCTN6 DCUN1D1 DCUN1D5 DCXR DDAH1 DDAH2 DDB1 DDI2 DDOST DDR2 DDX1 DDX10 DDX17 DDX18 DDX20 DDX21 DDX23 DDX24 DDX27 DDX3X DDX41 DDX42 DDX46 DDX47 DDX5 DDX50 DDX51 DDX54 DDX55 DDX56 DDX6 DECR1 DEGS1 DEK DENR DERA DERL1 DERL2 DESI1 DFFA DGKA DHCR7 DHFR DHRS4 DHRS7 DHX15 DHX16 DHX29 DHX30 DHX36 DHX37 DHX38 DHX57 DHX9 DIDO1 DIP2B DIS3 DKC1 DLD DLG1 DMAP1 DMXL1 DNAH9 DNM1L DNM2 DNMBP DNMT1 DOCK5 DOCK7 DOHH DPH1 DPH2 DPH5 DPM1 DPM3 DPP3 DPP9 DPY30 DR1 DRG1 DRG2 DSC2 DSE DSN1 DTD1 DTHD1 DTX2 DUS2 DUS3L DUT DVL2 E2F4 EBNA1BP2 EBP ECE1 ECH1 ECI1 ECI2 ECM1 ECPAS ECSIT ECT2 EDC3 EDC4 EDF1 EEA1 EEF1A1 EEF1B2 EEF1D EEF1G EEF2 EEFSEC EFHD2 EGFR EGLN1 EGR4 EHBP1 EHD1 EHD2 EHD4 EHMT1 EHMT2 EIF1 EIF2A EIF3A EIF3B EIF3C EIF3D EIF3E EIF3F EIF3G EIF3H EIF3I EIF3J EIF3K EIF3L EIF3M ELAVL1 ELL ELMO2 ELOA ELOB ELOC ELP1 ELP2 ELP3 EMC1 EMC10 EMC2 EMC3 EMC4 EMC6 EMC7 EMC8 EMD EMG1 EMSY ENAH ENPP1 ENSA ENY2 EOGT EP300 EP400 EPHA2 EPHB2 EPN1 EPS15 EPS8 ERAL1 ERAP1 ERAP2 ERBB2 ERC2 ERCC2 ERCC3 ERCC4 ERF ERG28 ERH ERO1A ERP29 ERP44 ESF1 ESYT1 ESYT2 ETFA ETFB ETHE1 EVPL EWSR1 EXOC1 EXOC2 EXOC3 EXOC7 EXOC8 FABP5 FADS1 FADS2 FAF1 FAF2 FAHD1 FAM3C FANCC FARP2 FAS FASTKD4 FBLN1 FBLN2 FBN1 FBXO22 FBXO41 FBXO7 FBXW11 FCF1 FCHO2 FDPS FDX1 FEN1 FGD4 FGF2 FHL1 FHL2 FHL3 FHOD1 FIBP FKBP2 FKBP3 FKBP4 FKBP5 FKBP7 FKBP8 FKBP9 FKRP FLII FLNA FLNB FLNC FLOT1 FLOT2 FMN2 FMR1 FN1 FNBP1 FOSL1 FOXK1 FOXK2 FRAS1 FRG1 FRMD6 FRMD8 FRYL FSCN1 FSTL1 FTO FUBP1 FUBP3 FUS FXN FXR1 FXR2 FYCO1 FYTTD1 FZD2 G3BP1 G3BP2 G6PD GAA GABPA GAK GALE GALK1 GALM GAMT GANAB GAR1 GATB GATD1 GATD3 GBF1 GBP1 GCC1 GCC2 GCDH GCN1 GCSH GDAP1 GFM1 GFPT1 GFPT2 GFRA1 GGA1 GGA2 GGCT GGH GHITM GIGYF2 GINS3 GINS4 GIPC1 GIT2 GLE1 GLIPR2 GLMN GLOD4 GLRX3 GLRX5 GLTP GLYR1 GMDS GMEB2 GMFB GMPPA GMPPB GMPR2 GNA11 GNAI1 GNAI2 GNAI3 GNAO1 GNE GNL1 GNL3 GNL3L GNPAT GNPNAT1 GNPTG GNS GOLM1 GOLM2 GOLT1B GOPC GOSR2 GPAA1 GPAT4 GPC1 GPC3 GPD2 GPHN GPKOW GPN1 GPNMB GPRC5A GPSM1 GPT GPX1 GPX4 GPX8 GRB2 GREM1 GRHPR GRIN1 GRN GRSF1 GRWD1 GSAP GSDME GSK3A GSK3B GSTK1 GSTM3 GSTO1 GSTP1 GSTZ1 GSX1 GTF2B GTF2I GTPBP4 GTSE1 GULP1 GYS1 H1-0 H1-10 H2AC25 H2AX H2AZ2 HACD3 HACL1 HACL2 HADHA HADHB HAGH HAO2 HAT1 HAUS2 HAUS5 HAUS6 HAUS8 HAX1 HBB HBS1L HCCS HCFC1 HDAC1 HDAC2 HDAC6 HDAC7 HDGF HDHD5 HEBP1 HEG1 HELLS HELZ HELZ2 HERC2 HERC4 HEXA HEXB HFE HGH1 HGS HIBCH HINT1 HINT2 HIP1 HIP1R HK1 HK2 HM13 HMGA1 HMGA2 HMGB1 HMGB2 HMGB3 HMGCL HMGN1 HMGN2 HMGN4 HMMR HMOX2 HNRNPC HNRNPD HNRNPF HNRNPK HNRNPL HNRNPM HNRNPR HNRNPU HOOK3 HPRT1 HSBP1 HSD17B10 HSDL1 HSDL2 HSPA5 HSPA8 HSPA9 HSPB1 HSPB6 HSPB8 HTRA2 HTT HUWE1 HYOU1 IAH1 ICAM1 IDE IDH3A IDH3B IDH3G IDI1 IFT27 IGBP1 IGF2R IKBIP IKBKG ILF2 ILF3 ILK ILKAP IMP3 IMP4 IMPA1 INF2 INIP INPPL1 INTS11 INTS13 INTS5 INTS9 IPO5 IPO7 IPO9 IRGQ ISCA2 ISCU ISOC1 IST1 ISY1 ITCH ITGAL ITIH3 ITPA ITPR3 ITPRID2 ITSN1 IVD IVNS1ABP IWS1 JADE1 JAK1 JAM3 JMJD6 JPT1 JUN KANK2 KAT7 KAT8 KCMF1 KDELR3 KDM1A KDM1B KDM2A KDM3B KDM4A KDM5A KDM5D KHSRP KIAA1217 KIF11 KIF14 KIF1C KIF22 KIF23 KIF2A KIF2C KIF3B KIF3C KIF4A KIF5B KIFBP KIFC1 KIN KLC1 KLC2 KLC4 KMT2A KNL1 KNTC1 KPNB1 KRT7 KRT8 KRT86 KTI12 KTN1 KYAT3 LACTB LAGE3 LAMB1 LAMC1 LAMC3 LAMP1 LAMP2 LARP1 LARP4 LARP7 LAS1L LASP1 LBR LCMT1 LDHA LDHB LDLR LEMD2 LEMD3 LEO1 LETM1 LGMN LHPP LIMA1 LIMD2 LIMS1 LIMS3 LIN54 LIN7C LITAF LIX1L LMAN1 LMAN2 LMCD1 LMF2 LMNA LMNB1 LMNB2 LMO7 LONP2 LOXL2 LPP LPXN LRBA LRGUK LRP1 LRRC9 LSG1 LSM1 LSM12 LSM2 LSM3 LSM4 LSM6 LSM7 LSM8 LTN1 LTV1 LUC7L LUZP1 LXN LYAR LYRM4 LYRM7 LZTS2 MACF1 MAEA MAFF MAGT1 MAK16 MALT1 MAML2 MANF MAP1A MAP1B MAP1S MAP2 MAP3K20 MAP4 MAPK1 MARK2 MASTL MAT2B MATR3 MAVS MAZ MBD2 MBD3 MBNL1 MBOAT7 MCAM MCCC2 MCL1 MCM2 MCM3 MCM3AP MCM4 MCM5 MCM6 MCM7 MCMBP MCTS1 MCU MDC1 MDN1 MEA1 MEAK7 MECP2 MECR MED12 MED14 MED16 MED17 MED18 MED20 MED24 MED27 MED4 MED8 MEF2D MELK MEMO1 MEPCE MESD MEST MET MFAP1 MFGE8 MFN1 MFN2 MGAT1 MGAT2 MGST1 MGST3 MIA3 MICOS13 MICU1 MIEN1 MIF MINK1 MIPEP MKLN1 MKRN2 MLEC MLF2 MLLT1 MLST8 MMAB MMP14 MMS19 MNS1 MOB1B MOB4 MOGS MON2 MORC2 MOV10 MOXD1 MPHOSPH10 MPRIP MPZL1 MRC2 MRE11 MRI1 MRM1 MRM3 MRPL58 MRTO4 MSH2 MSH6 MSTO1 MT-ATP8 MT-CO2 MT-CYB MT1F MTA1 MTA2 MTAP MTCH1 MTCH2 MTCL1 MTCL2 MTDH MTG1 MTG2 MTMR1 MTMR2 MTMR6 MTOR MTPAP MTPN MTSS1 MTX1 MUL1 MVP MYG1 MYH10 MYH11 MYH13 MYH14 MYH3 MYH9 MYL6 MYL9 MYLK MYO15A MYO19 MYO1B MYO1C MYO1E MYO3A MYO5A MYO6 MYO9B MYOF NAA10 NAA15 NAA20 NAA25 NAA38 NAA40 NAA50 NAB2 NACA NACA2 NACC1 NAGA NAGK NAIP NAMPT NASP NAT10 NAT14 NBAS NBN NCBP1 NCBP2 NCEH1 NCK1 NCKAP1 NCLN NCOA2 NCOA5 NCOR1 NCOR2 NCS1 NDC1 NDC80 NDE1 NDRG1 NDRG3 NECTIN2 NEDD1 NEDD4 NEDD8 NEK7 NEK9 NELFB NELFE NEMF NENF NEURL1 NEXN NF1 NFKB1 NFKBIB NFS1 NFU1 NFXL1 NFYA NFYC NGDN NGEF NHP2 NIBAN1 NIPBL NIT1 NIT2 NKRF NKTR NLE1 NMD3 NME2 NME7 NMI NMT1 NMT2 NNMT NOB1 NOC2L NOC3L NOL10 NOL6 NOL7 NOL8 NOL9 NOLC1 NOM1 NOMO1 NONO NOP10 NOP14 NOP16 NOP2 NOP56 NOP58 NOSIP NOVA2 NPC1 NPC2 NPLOC4 NPM1 NPM3 NPTN NQO1 NQO2 NR3C1 NRBF2 NRBP1 NRDC NRF1 NRM NRP1 NRP2 NSA2 NSD3 NSDHL NSF NSRP1 NSUN2 NT5C NTMT1 NTPCR NUBP2 NUCB1 NUCB2 NUCKS1 NUDC NUDT21 NUDT3 NUDT5 NUDT9 NUF2 NUFIP2 NUMA1 NUMB NUP35 NUP37 NUP43 NUP50 NUP54 NUP58 NUP62 NUP85 NUP88 NUP93 NUP98 NUSAP1 NUTF2 NXF1 NXN OAT OBSL1 OCRL ODR4 OGA OGFR OGT OLA1 OMA1 OPA1 OPTN OR1K1 ORC2 ORC3 ORC6 OS9 OSBP OSGEP OSTC OSTF1 OSTM1 OTUB1 OTUD4 OXA1L OXSR1 P3H1 P3H2 P3H3 P3H4 P4HA1 P4HA2 P4HB PA2G4 PABPC1 PABPC4 PABPN1 PACS1 PAF1 PAFAH1B1 PAIP1 PAIP2 PAK2 PAK4 PALLD PALM2AKAP2 PAM16 PANK3 PARD3 PARG PARK7 PARN PARP1 PARP12 PARP2 PARP4 PARVA PATL1 PAWR PBDC1 PBK PBRM1 PCBP1 PCBP2 PCBP4 PCLAF PCNA PCNP PDCD11 PDCD2 PDCD5 PDCL3 PDE12 PDIA3 PDIA4 PDIA6 PDP1 PDPK1 PDPR PDS5A PDS5B PDXK PEA15 PEAK1 PEBP1 PELO PELP1 PEPD PEX1 PEX14 PEX19 PEX3 PFDN1 PFDN2 PFDN4 PFDN5 PFDN6 PGAM1 PGAM5 PGK1 PGK2 PGM1 PGM2 PGM3 PGP PHAX PHB1 PHB2 PHF2 PHF23 PHF3 PHF5A PHF6 PHGDH PHIP PHPT1 PI4KA PIGK PIGT PIGU PIN1 PIN4 PIR PISD PKD2 PKN2 PKP3 PLAUR PLCB3 PLCG1 PLD3 PLEC PLIN1 PLIN3 PLK1 PLOD1 PLOD2 PLOD3 PLP2 PLPBP PLRG1 PLS3 PML PMM1 PMM2 PMPCB PMVK PNISR PNKD PNKP PNO1 PNPT1 POGK POGLUT2 POGZ POLDIP3 POLR1C POLR1D POLR1E POLR1G POLR2A POLR2B POLR2C POLR2D POLR2I POLR2L POLR3A POLR3B POLR3C POLR3F POLR3G PON2 POP1 POP7 POTEI POTEJ PPIA PPIB PPIC PPID PPIE PPIF PPIG PPIH PPIL1 PPIL2 PPIL3 PPIL4 PPM1A PPM1F PPM1G PPME1 PPP1CA PPP1CB PPP1R12A PPP1R13L PPP1R2 PPP1R3A PPP2R1A PPP4C PPP4R1 PPP4R2 PPP5C PPP6R3 PPT1 PPWD1 PQBP1 PRAF2 PRC1 PRCC PRDX1 PRDX2 PRDX3 PRDX4 PRDX5 PRDX6 PREB PREP PRG4 PRKDC PRKRA PRMT1 PROM2 PRPF19 PRPF3 PRPF31 PRPS1 PRPS2 PSIP1 PSMD1 PSMD2 PSMD3 PSMD4 PSMD5 PSMD6 PSMD7 PSMD8 PSMD9 PSME1 PSME2 PSME3 PSME4 PSMF1 PSMG2 PSPC1 PTBP1 PTCD3 PTEN PTGES2 PTGFRN PTGR1 PTGR2 PTH2 PTK2 PTK7 PTMA PTMS PTPA PTPN2 PTPRF PTPRK PTTG1 PUF60 PUM1 PUM2 PURA PURB PUS7 PVR PWP1 PWP2 PXDN PXMP2 PYCR2 PYGB PYGL PYM1 QKI QSOX1 QSOX2 RAB10 RAB12 RAB13 RAB14 RAB18 RAB1A RAB1B RAB21 RAB23 RAB29 RAB2A RAB2B RAB31 RAB34 RAB35 RAB3B RAB4B RAB5A RAB5B RAB5C RAB6A RAB7A RAB8A RAB8B RAB9A RABL3 RAC1 RAC2 RAD1 RAD18 RAD21 RAD50 RAE1 RAI1 RAI14 RALA RALB RALY RAN RAP1A RAP1B RAP2B RAPH1 RASA1 RASAL2 RB1 RBBP4 RBBP5 RBBP6 RBBP7 RBCK1 RBM10 RBM12 RBM14 RBM15 RBM17 RBM19 RBM22 RBM24 RBM25 RBM28 RBM3 RBM33 RBM34 RBM39 RBM4 RBM42 RBM45 RBM5 RBM6 RBM8A RBMS1 RBMS2 RBMS3 RBMX RBMX2 RBP2 RBPJ RBPMS RBX1 RC3H1 RCC1 RCC2 RCL1 RCN1 RCN2 RCN3 RCOR1 RDH11 RDH14 REEP4 REEP5 RELL1 RENBP REPS1 RER1 REXO4 RFC1 RFC2 RFC3 RFC4 RFC5 RFK RFTN1 RGS10 RGS11 RGS19 RHEB RHOA RHOB RHOC RHOG RHOT1 RHOT2 RIC8A RIDA RIF1 RING1 RIOX2 RIPK1 RMDN3 RMI1 RMI2 RNASE8 RND3 RNF17 RNF20 RNF25 RNF31 RNF40 RNF5 RNPS1 RO60 ROBO1 ROCK1 ROCK2 RPA1 RPA2 RPAP1 RPAP3 RPE RPF1 RPF2 RPGRIP1L RPIA RPL14 RPN1 RPN2 RPP30 RPP38 RPP40 RPS19BP1 RPTOR RRAGC RRAS RRAS2 RRBP1 RRM1 RRP1 RRP12 RRP15 RRP1B RRP7A RRP8 RRS1 RSAD1 RSF1 RSL24D1 RSRC2 RSU1 RTCA RTCB RTF1 RTF2 RTN4 RUFY1 RUFY2 RUNX2 RXRB RYR3 S100A6 SACM1L SACS SAE1 SAFB SAFB2 SAMD9 SAMM50 SAP18 SAR1A SARNP SART3 SASH1 SBDS SBF1 SBNO1 SCAF8 SCFD1 SCLY SCN2A SCO1 SCO2 SCOC SCP2 SCPEP1 SCRIB SCRN1 SCYL1 SCYL2 SDC1 SDC2 SDE2 SDHA SDHB SEC13 SEC62 SEC63 SELENOH SENP3 SEPHS2 SERF2 SERPINA10 SERPINB2 SERPINE1 SET SETD3 SETD7 SF3A1 SF3A2 SF3A3 SF3B1 SF3B2 SF3B3 SF3B4 SF3B5 SF3B6 SFPQ SFXN1 SFXN3 SGF29 SGPL1 SGTA SGTB SHC1 SHOC2 SHPK SIN3A SIPA1 SKIC2 SKIC3 SKIC8 SKP1 SLBP SLC12A7 SLC30A1 SLC30A7 SLC30A9 SLC31A1 SLC34A3 SLC44A2 SLFN5 SLIRP SLK SLTM SLU7 SMAD3 SMAD4 SMAD5 SMAP1 SMAP2 SMARCB1 SMC1A SMC1B SMC2 SMC3 SMC4 SMC5 SMC6 SMCO2 SMG1 SMG6 SMG9 SMNDC1 SMPD1 SMTN SMU1 SND1 SNF8 SNIP1 SNRPA SNRPD1 SNRPD2 SNRPD3 SNTB1 SNTB2 SNW1 SNX1 SNX12 SNX15 SNX2 SNX27 SNX3 SNX30 SNX33 SNX5 SNX6 SNX7 SNX8 SNX9 SOAT1 SON SORBS3 SP100 SP3 SPAG1 SPAG5 SPAG7 SPAG9 SPART SPC24 SPCS1 SPCS2 SPCS3 SPECC1 SPECC1L SPEN SPG7 SPICE1 SPNS1 SPRY3 SPRY4 SPTA1 SPTBN1 SRA1 SRBD1 SRC SRCAP SRP14 SRP19 SRP54 SRP68 SRP72 SRPK1 SRPK2 SRPRA SRPRB SRRM1 SRRM2 SRRT SRSF1 SRSF2 SRSF3 SRSF4 SRSF5 SRSF6 SRSF7 SRSF9 SRXN1 SSBP1 SSNA1 SSRP1 SSU72 STAM STAM2 STAT1 STAT2 STAT3 STAT6 STAU1 STAU2 STIM1 STIP1 STK10 STK24 STK3 STK38 STK39 STK4 STMN1 STOM STRA6 STRAP STRBP STRN STRN3 STRN4 STT3A STT3B STUB1 STX10 STX12 STX4 STX5 STX6 STX7 STX8 SUGP1 SUGP2 SUGT1 SUMF1 SUMF2 SUMO1 SUMO2 SUN1 SUN2 SUOX SUPT5H SUPT6H SUPV3L1 SURF4 SURF6 SUZ12 SV2A SYAP1 SYK SYMPK SYNC SYNE1 SYNE2 SYNJ1 SYNJ2 SYTL4 SYVN1 SZRD1 TAB1 TAB2 TACC1 TACC3 TACO1 TAF1 TAF12 TAF15 TAF6L TAF9B TANC1 TANC2 TAOK2 TAOK3 TAP1 TAP2 TAPBP TBCA TBCB TBCC TBCD TBCE TBK1 TBL2 TBL3 TCEA1 TCF20 TCF25 TDRKH TEAD3 TECR TELO2 TERT TES TEX2 TEX30 TF TFAM TFB1M TFB2M TFCP2 TFG TFRC TGM2 THBS2 THEM6 THOC1 THOC2 THOC3 THOC5 THOC6 THOP1 THY1 THYN1 TIA1 TIAL1 TIGAR TIMM10 TIMM13 TIMM21 TIMM23 TIMM44 TIMM50 TIMM8B TIMP2 TIPIN TIPRL TJAP1 TJP2 TKT TLE1 TLK2 TLN1 TLN2 TMA16 TMA7 TMBIM1 TMCO1 TMED1 TMED2 TMED3 TMED4 TMED5 TMED7 TMED8 TMED9 TMEM259 TMF1 TMOD3 TMTC3 TMX1 TMX2 TMX3 TNPO1 TNPO3 TOE1 TOM1 TOMM20 TOMM22 TOMM34 TOMM40 TOMM6 TOP1 TOP2A TOP2B TOP3A TOR1A TOX4 TP53 TP53BP2 TP53RK TPBG TPD52L2 TPM1 TPM2 TPM3 TPM4 TPMT TPP1 TPP2 TPR TPT1 TPX2 TRA2A TRA2B TRABD TRADD TRAF2 TRAM1 TRAM2 TRAP1 TRAPPC14 TREX1 TRIM21 TRIM28 TRIO TRIOBP TRIP10 TRIP12 TRIP4 TRIP6 TRMT1 TRMT1L TRMT61A TRNT1 TSC1 TSEN34 TSFM TSN TSNAX TSR1 TSR2 TSR3 TTC1 TTC27 TTC4 TTC9C TTF2 TTI1 TTK TTYH3 TUFM TUFT1 TULP3 TUSC2 TWF1 TWF2 TXLNA TXLNG TXNL1 TXNRD1 TXNRD2 TYRP1 U2AF1 U2AF2 U2SURP UACA UAP1 UBA1 UBA3 UBA5 UBA6 UBAP1 UBAP2 UBE2A UBE2C UBE2I UBE2K UBE2M UBE2N UBE2O UBE2T UBE2Z UBE3A UBE3C UBE4A UBE4B UBFD1 UBL4A UBL5 UBL7 UBQLN2 UBR2 UBR4 UBR5 UBR7 UBTF UBXN1 UBXN4 UBXN6 UCHL1 UCHL3 UCHL5 UCK2 UCKL1 UFC1 UFD1 UFL1 UFM1 UGDH UHRF1 UHRF2 UIMC1 UMPS UPF1 UPF2 UQCRB UQCRC1 UQCRC2 UQCRH UQCRQ URB2 USH2A USO1 USP9X UTP11 UTP15 UTP18 UTP20 UTP23 UTP25 UTP3 UTP6 VAC14 VAMP3 VAMP7 VAPA VAPB VASN VASP VAT1 VBP1 VDAC1 VDAC2 VDAC3 VPS16 VPS18 VPS25 VPS26C VPS28 VPS29 VPS35 VPS45 VPS4A VPS4B VPS51 VPS52 VPS53 VPS72 VTA1 VTI1A VTI1B WAC WAPL WASF2 WASL WBP11 WBP2 WBP4 WDFY1 WDHD1 WDR1 WDR11 WDR12 WDR18 WDR26 WDR3 WDR33 WDR36 WDR37 WDR4 WDR43 WDR44 WDR46 WDR48 WDR5 WDR55 WDR62 WDR70 WDR74 WDR75 WDR76 WDR77 WDR82 WFS1 WIPF1 WIPI1 WIZ WLS WNK1 WWP2 XAB2 XIAP XPC XPO1 XPO5 XPO7 XPOT XPR1 XRCC1 XRCC4 XRCC5 XRCC6 XRN1 XRN2 XTBD1 YAP1 YIPF3 YIPF5 YKT6 YLPM1 ZC3H4 ZFP91 ZFPL1 ZFR ZFYVE19 ZGPAT ZMAT2 ZMPSTE24 ZMYM3 ZMYM6 ZNF24 ZPR1 ZW10 ZYX ZZEF1
Column: Table_1.xlsx-Supplemental_Table_1-Unnamed_3
Caption: based on analysis of publicly available annotations for treatment-specific dysregulation. Certain differentially expressed proteins (**Supplementary Table S5**)  The expression level of proteins mentioned in the text in different treatment groups  Click here for additional data file

Genes (325): ACAA1 ACTC1 ACYP1 ADA ADK AGO1 AHSG ALG1 AP1S1 AP1S2 ARL1 ARL3 ARL8B ARMC1 ARNT ASCC1 ASF1A ATG2A ATMIN AURKA BAG6 BAP1 BCAS2 BET1 BLM BLMH BRAP BRAT1 BRCC3 BSDC1 BUB1 CASC3 CAV2 CBR3 CCN1 CCNA1 CCZ1 CDC42EP3 CDK4 CEBPD CEMIP CENPI CENPK CEP97 CGAS CHD1L CHID1 CHMP7 CIRBP CKS1B CLIP4 CNOT7 CNPY2 COPG2 COPS7A CRIPT CROCC CSRP1 CWC15 CWC22 DAD1 DCAF7 DCP1B DCTD DCTN6 DCUN1D5 DDAH1 DHCR7 DHFR DHRS4 DNAH9 DOHH DSN1 DTHD1 DTX2 E2F4 ECE1 ECT2 EHBP1 ELOC EMSY ENSA EPHA2 EPN1 ERF ERO1A EVPL EXOC1 EXOC3 FABP5 FADS2 FARP2 FBLN1 FBN1 FBXO22 FBXO41 FGF2 FMN2 FN1 FOXK1 FRAS1 FRMD8 FSCN1 FXR2 GALE GAR1 GMPPB GNAI3 GNE GNPNAT1 GOLM1 GOLT1B GPT GPX1 GREM1 GRWD1 GSDME GSTK1 GSX1 H1-0 HEXA HMGN4 HSPB6 HTT IAH1 IDI1 IGBP1 IKBKG INTS11 INTS9 ISOC1 ITIH3 ITSN1 IWS1 JADE1 KCMF1 KDELR3 KDM1B KYAT3 LAGE3 LAMC3 LCMT1 LHPP LIN54 LMAN2 LSM1 MAEA MANF MASTL MDN1 MED17 MEMO1 MEST MET MIF MNS1 MT1F MTA1 MTAP MTPN MTSS1 MYH11 MYH3 NAA10 NACA2 NAT14 NBAS NCLN NCOR2 NDRG3 NEDD1 NEURL1 NFKBIB NFYC NGDN NIT2 NOP16 NSA2 NSD3 NSRP1 NUCB2 NUDT5 NUSAP1 OS9 OSTC OSTF1 P3H2 PABPN1 PARP12 PCBP4 PCLAF PDCD5 PEBP1 PELP1 PEX1 PEX14 PHPT1 PIGT PIGU PKP3 PMM2 PMVK PNISR PNKP POGLUT2 POLR1D POLR1E PON2 POTEI PPID PRC1 PRCC PSMD7 PSMD9 PTGFRN PTPRK PTTG1 PUM2 PYM1 RAB23 RAB5B RAD1 RAI1 RALB RASA1 RBM28 RBM33 RBMX2 RCN1 RCN2 RDH11 RGS10 RHOA RHOB RIC8A RIDA RING1 RMI2 RND3 RO60 RPA1 RRAGC RRAS RRP7A RSRC2 RTN4 RUFY1 SACM1L SBF1 SCLY SCOC SCRN1 SDE2 SEC63 SEPHS2 SERF2 SERPINA10 SERPINE1 SF3B4 SGPL1 SLC31A1 SLC44A2 SLFN5 SMAP2 SMARCB1 SNX27 SP100 SPAG5 SPEN SPTA1 SRP19 STAT2 STX10 STX8 SUMO1 SURF6 SUZ12 SYVN1 TAB1 TAF12 TAOK3 TBCC TBK1 THYN1 TIPRL TJAP1 TOM1 TOX4 TP53BP2 TP53RK TPM1 TPMT TPT1 TRA2B TRAM2 TREX1 TRIO TRIP6 TSC1 TSNAX TSR2 TTC27 TTYH3 TUFT1 TULP3 TUSC2 TXLNA TXLNG UBA3 UBAP1 UBL7 UBR5 UFC1 UTP11 UTP18 VASN VPS28 VPS4B VPS72 WBP11 WDR55 WDR74 WLS XRCC4 ZPR1
Column: Table_1.xlsx-Supplemental_Table_4-Unnamed_3

Genes (26): ATF2 BAX CCNA1 CNOT7 CPT2 CROCC CYB5B FBLN1 FMN2 FXN GALE GSX1 IDH3B IKBKG ITIH3 LAMC3 MECR MT-ATP8 NFKBIB PCLAF PHPT1 PIN4 SOD2 SYVN1 TAF12 TREX1
Column: Table_1.xlsx-Supplemental_Table_5-Supplemental_Table_5_The_expression_level_of_proteins_mentioned_in_the_text_in_different_treatment_groups; Table_1.xlsx-Supplemental_Table_5-Unnamed_2

Genes (48): AGPAT1 ATF2 AUH BAX BCS1L CCNA1 CFL1 CIAPIN1 CNOT7 COX7A2L COXFA4 CPT2 CROCC CYB5B CYC1 ENDOG FBLN1 FMN2 FXN GALE GCLC IDH3B IKBKG ITGA4 ITIH3 LAMC3 LCLAT1 LPGAT1 MAPK3 MECR MT-ATP8 NDUFA5 NDUFA8 NDUFA9 NDUFAF2 NDUFB5 NDUFB6 NFKBIB PCLAF PHPT1 PIN4 PRMT6 SDHAF2 SOD2 SYVN1 TAF12 TREX1 UAP1L1
Column: Table_1.xlsx-Supplemental_Table_5-Unnamed_1

Paper: PMC7358379
